Paper: PMC12229592
Source: Rummagene, which extracts columns of genes from supplementary tables. Genes are given as human symbols even where the study used another organism, and not in the table's order.

Column: 42003_2025_8413_MOESM4_ESM.xlsx-Supplementary_Data_6-Unnamed_10; 42003_2025_8413_MOESM5_ESM.xlsx-Fig_7a_c_and_Supp_Fig_14a-Unnamed_10
Genes (518): GGPS1, IL4R, YPEL5, MPDU1, SLC15A2, ELMO1, SNORC, NMI, CFAP58, GID8, RPS6KA3, PTPRF, PTP4A2, LAMA1, CEP72, NEO1, CYRIB, FAM168B, HOXB7, MTMR2, ZNF34, AMBP, FARS2, KCNK1, MAEA, PTER, RNF34, PRIMPOL, TBC1D8, SWT1, LIN9, NPRL3, DMD, SPNS2, R3HDM4, SUPT20H, AIP, LIPJ, GPR158, PLAAT4, TTC38, ZFP90, ERGIC2, SYNGR1, SERPINB6, ALOX15, IGSF9B, ABHD8, ERV3-1, CLN3, OLA1, ITGB1BP1, PAK2, ACTB, TTC19, AXDND1, UBR3, ARMH4, MEIG1, THEM4, CPED1, DENND4C, SLC26A9, C6orf136, COL28A1, C9orf85, MFF, SEMA4G, ARSD, SETX, WBP1, CTSD, AK8, NICOL1, GLMN, RUVBL2, CATSPERB, RFTN2, TRIM29, NUFIP1, SEPSECS, FUT3, BICC1, NDST4, GRAMD1A, DNAJC5, NDRG3, ACVR1C, RAP1A, DNAH3, TFEC, PARP4, LMBR1, DEFB126, SHARPIN, EREG, COPG2, CEP57L1, EYS, BPNT2, PRR5L, RTN2, HAVCR1, PPP6R3, STK38, UNC93A, BORCS5, INPP5A, C12orf56, CCNO, IVD, HSF1, HINFP, GTSE1, DNAH12, EPHB1, GSN, CYP1A1, SMIM14, GOLGA4, KATNBL1, SLC16A4, EMC1, POLK, BDH1, NDUFB7, REG1A, DNAJC2, PMM1, IL1RAPL1, IL15, CLEC4C, C6orf132, CRADD, SGCZ, MFSD11, HSD17B11, CDYL, VDAC1, UFC1, FAM9B, PELP1, DTD1, NAT1, SMAD6, RAF1, RBL2, ABRAXAS1, RASA3, CHRM3, GALNT11, NBPF9, ZNF146, MET, NDE1, SEC23B, SDCBP, TIGAR, TOX3, ABHD12B, GCNT1, DHX32, TRIP12, KCNMB3, KNTC1, APPL2, IL33, VRK2, NT5DC3, AKR1B1, FBP2, CD151, TNIP2, ANKRA2, PDSS2, SPECC1, EHHADH, CABIN1, PRKAG1, IL1R2, ADGRL1, ZKSCAN5, VMA22, COMMD1, TMOD1, TMEM263, MRLN, UBE2V2, SLC16A1, RAB5B, ZMAT5, BAD, AGTPBP1, BCAP29, SFI1, PIP5KL1, CORO1C, MYO18B, CEP85, ARRB1, AMFR, COMMD10, DHRS2, DIAPH2, AK3, CPXM2, SPMIP3, UGT1A3, ZSCAN21, ABHD16A, SHOC2, LUC7L2, SLC44A5, PLEKHA1, LRRC8A, NEK6, RDH13, RETNLB, BTLA, SMIM13, GPSM2, ERICH1, CFAP299, SAMD4B, TTC13, MED9, NPC1, SCARB2, ARID3A, GNB1, RAI1, FAM110A, ITPRID2, FMN1, TCF24, MR1, CASP7, FAM222B, KCNK6, CCDC90B, PCCA, AGPAT3, NIBAN2, MTHFD2, DAG1, COPS7A, CLEC2L, GANAB, PDE4D, ENTR1, CHMP2B, CCR4, SELENOO, TPD52L1, XRCC4, CAGE1, TBCD, MSH5, CDK10, CELF1, FUT1, PCLO, DNAJC3, MAP1LC3A, SLC7A6, LMO7, COL16A1, SCRN3, CRACD, CDC42, SULT2B1, TIMM8B, ACP6, TMPRSS9, AKT2, MAPK1IP1L, SNX30, CSNK1G2, COL26A1, SNRNP27, FADS1, PIAS2, MTRFR, ERCC1, PGCKA1, CYB5D2, USP30, AGMO, CENPO, MRRF, KPNA1, TTC39B, ALG8, SDR39U1, ZNF18, FTCD, WWP1, OAT, DEMA1, KLF11, SCARA5, INPP4B, ZSCAN31, ANXA11, KCNN2, FBXL13, SLC35H1, PEDS1-UBE2V1, HRH1, AHRR, TMEM43, FILIP1, ZSCAN32, FNTA, CNGB3, PROCR, GRM8, PSMG4, EXOSC8, SCG5, GDI2, HBG2, AK5, ACTL8, NANS, CDH13, SCAP, PRR3, ZBTB1, TMEM45B, STAU2, NAP1L4, CLGN, RHOT1, GNG4, CUL3, SCAF11, RDX, ZNF793, ANAPC10, PDCL3, SKIL, ANGPT1, COA1, ATP8B1, PTGES3L-AARSD1, PARD3, RAB11B, PARP16, TCF19, RYR2, PPP4R1, PIK3C2G, ITIH5, R3HCC1, TSPAN8, SP140, HFM1, RAB3IP, NFIX, FRMD6, DCTPP1, GPR137C, NQO2, SUGCT, PLXNB2, RABGAP1L, PIWIL1, MUTYH, BCAS1, AMZ2, NUP50, ZBTB38, MOK, POLG2, RCC1, UPK1A, FGGY, TDO2, CLDN4, USP18, GBA3, DNAJC15, RABL3, AIMP1, SLC16A5, TBCK, TLN1, STK25, MOB2, AOAH, CMTR1, BABAM1, SH2D4B, RIPOR2, MAPK9, RNF24, BBS9, GLYATL1, CXCL11, NSUN6, SP140L, DYM, WDR44, CFAP251, MAGED1, PLCXD1, CRCP, CLTCL1, CCDC18, TMPRSS15, RNF103-CHMP3, ZBTB5, ACP3, NAALAD2, EBPL, SAMTOR, PIGL, ZNF787, PPP1R16A, MXD3, VPS28, APTX, PSPH, PNPLA7, NUDT22, STN1, PCID2, POU6F2, LMTK2, GOLGA3, NLGN4X, TSC22D1, DHRSX, COL6A5, TRABD2A, DMAC2L, POC5, SPSB1, ZNF337, NIPA2, TAF6, PPP1R21, SQSTM1, SUN3, BABAM2, HIBADH, FBXO42, ADIPOR2, WDR72, DPYSL5, TMEM63B, METTL8, SF3B3, YRDC, G3BP1, GINS1, FNDC3B, C1S, KDM6A, ERMARD, IGFL3, OPA1, ANKRD45, MGST1, RIMKLB, ZNF395, ZNF638, ANKRD17, GOLGA6L9, ZNF19, PLSCR4, DENND3, AVL9, ZBTB35, PMPCB, CABYR, MRPS22, TMEM200B, SAGE1, TEPSIN, ZNF438, FASTKD1, ANXA1, ADAP1, TOR1AIP2, PHF3, ERLIN1, HDAC2, XPO6, TOM1L2, POU5F1, NR1H4, MRPL54, SYT1, ZNG1E, BAAT, RNFT2, DDX60L, SPINK1, IDI1, RAP1GAP2, TCN2, CNOT2, RND3, PPP1R1C, HMGCL, ATP6V1H, JMJD7-PLA2G4B, FAM174B, VSTM1, SEH1L, EXOSC2, AAR2, SGPL1, TIFA, SPATA6L, ATG4C

Column: 42003_2025_8413_MOESM4_ESM.xlsx-Supplementary_Data_7-Unnamed_1; 42003_2025_8413_MOESM4_ESM.xlsx-Supplementary_Data_7-Unnamed_39; 42003_2025_8413_MOESM4_ESM.xlsx-Supplementary_Data_7-Unnamed_44
Genes (8): HDAC4, DNMT3B, HDAC7, HDAC1, ADAR, HDAC2, DNMT3A, SETDB1

Column: 42003_2025_8413_MOESM5_ESM.xlsx-Fig_7e-GP5d
Genes (26): IFITM3, IFI6, IFI30, HLA-C, TAP1, IL15, STAT1, OAS1, DDX41, IFI44L, IFI44, IFIH1, IFIT1, IRF7, ISG20, IFITM1, MX1, ISG15, OAS2, IFI16, IRF9, MX2, OASL, IFIT2, RIGI, IFI27

Column: 42003_2025_8413_MOESM5_ESM.xlsx-Supp_Fig_13a_17-Unnamed_1
Genes (6): ADAR, IFIH1, IFNB1, IFI6, MX2, IRF7

Column: 42003_2025_8413_MOESM5_ESM.xlsx-Supp_Fig_16c-Gene
Genes (24): ISG15, IFIT2, IRF7, DDX41, OAS1, IFI16, IFIH1, IRF9, OAS2, IFITM1, ISG20, OASL, IFITM3, IFI6, IFI30, STAT1, IFIT1, MX1, HLA-C, RIGI, IFI27, IL15, MX2, TAP1
